Paper: PMC4081042
Gene lists read by software from the paper's tables and supplementary files (Rummagene). Names were converted to human gene symbols, whatever the organism studied; row order is not kept.

Column: pone.0101127.s009.xlsx-4103_7119_cnvlist_genes-Unnamed_10
Caption: have been submitted to dbSNP under the handle “AGL_CJW’ with the accession number: from 99**6**  Annotated genic-CNVR detected from CHSvsHOL. (XLSX)  Click here for additional data file
Genes (693): ABCA7 ABCB8 ABCF2 ABCG1 ABHD8 ACAP3 ACOT7 ACSL6 ACTB ADA2 ADAMTS10 ADCY5 ADGRL2 ADM2 ADORA2A ADPRHL1 ADSS1 AGAP1 AGAP3 AHDC1 AIFM3 AIRE AKR7A3 AKT1S1 ALDH1L1 ALDH4A1 ALG12 ALPI ALPK2 ALPL AMH ANKLE1 ANO1 AP2A2 AP3D1 APBA3 APC2 APLNR ARAP1 ARHGEF10L ARHGEF11 ARHGEF16 ARHGEF19 ARHGEF7 ARID2 ARID3A ARRDC2 ART1 ART5 ARVCF ASAP3 ASB10 ASIC3 ATG4B ATP11A ATP13A2 ATP2B3 ATP4B ATP5F1D B3GNT3 B4GALNT3 B4GALT2 BABAM1 BCAN BCR BEGAIN BGN BIN1 BRD4 BRD9 BRF1 BSG BTBD6 C1QA C1QB C1QC C1QTNF9 C2CD2 CABIN1 CABP7 CACNA2D2 CAMK2A CAMK2B CAMK2N1 CAMSAP3 CAPN5 CAPS CAPZB CARS2 CASZ1 CATSPERD CBS CCDC116 CCDC157 CCDC24 CCDC85C CD151 CD82 CD99 CDC34 CDC45 CDK5 CDKN1C CDX1 CELF4 CELSR1 CEND1 CEP72 CFD CHAF1A CHCHD10 CHD9 CHKB CHRND CHST13 CILP2 CKS1B CLCN2 CLDN5 CLPTM1L CNN2 CNOT12 COL16A1 COL18A1 COL4A1 COL4A2 COMT COPE COXFA4L2 CPLANE2 CPT1B CREB3L1 CRELD2 CRHR2 CROCC CRYBA2 CRYGN CSK CSNK1E CSPG4 CSTF3 CTIF CTNND2 CTU2 CTXN1 CUL4A CYB561D2 CYB5R3 CYP4A11 D2HGDH DAPK3 DAZAP1 DCAF15 DDT DDX39A DDX49 DEPDC5 DERL3 DES DGCR2 DGCR6 DGCR8 DIRAS1 DIS3L2 DMBX1 DNAJB2 DNAJB6 DNAJC4 DNMT3L DOHH DPP6 DPP9 DSCAML1 DUOX1 DUS3L DVL1 EBI3 ECE1 EDN2 EEFSEC EFCAB6 EFNA2 EFNA4 EHBP1L1 ELAVL1 ELF3 ELL EPHA2 EPHA8 EPHB2 EPHX3 EPS15L1 ERC1 ESPNL ESS2 ETNK2 EVL EXOC3 F10 F7 FADD FARS2 FBLN1 FBXO42 FCHO1 FDX2 FEV FGF22 FGR FNBP1L FSTL3 FTCD FUT5 FZR1 GAL3ST2 GAMT GAS6 GATA2 GATAD2A GATD1 GCK GDPD5 GGT1 GGT5 GIMAP1 GIMAP8 GLB1L2 GLB1L3 GLI2 GLTP GMDS GMPPA GNA11 GNA15 GNAI2 GNAT1 GNB1L GNG7 GPC1 GPHN GPR17 GPR37L1 GRAMD4 GRHL3 GRK1 GRTP1 GTPBP1 GTSE1 GZMM HAUS7 HDAC10 HDAC4 HDAC7 HDHD5 HES5 HIC2 HIRA HIVEP3 HMG20B HRAS HSPG2 ICAM5 ICOSLG ID3 IDH3G IER2 IFFO1 IFFO2 IFI30 IGF2 IGFBP5 IGHMBP2 IGLL1 IGSF21 IL17RA IL27RA ILKAP IMPA2 INHA INHBB INSIG1 INSRR INTS1 INTS11 IPO11 IPO9 IQSEC1 IRX1 IRX4 ITLN2 JAG2 JSRP1 JUNB KCNAB2 KCNK7 KIF17 KIF1A KIR3DS1 KLC2 KLF16 KLHL17 KLHL22 KLHL26 KRT80 LAMP1 LAPTM5 LDLRAP1 LEMD2 LGALS1 LIMS2 LMNA LMNB2 LMOD1 LPCAT1 LRG1 LRGUK LRP1B LRRC71 LRRC8E LSP1 LTBP2 LYL1 LZTR1 MACROD1 MADD MAFF MAGEB4 MAN1C1 MAP2K2 MAP3K11 MAP3K6 MAPK1 MAPK11 MAPK12 MAPK8IP1 MAST3 MATN1 MBD3 MCAT MCOLN1 MED15 MFAP2 MGLL MIA2 MICAL3 MICB MIF MINDY4 MIOX MLN MLPH MMAB MMP11 MNX1 MOB2 MOB3A MORN1 MRPL23 MRPL34 MRPL36 MRPL54 MRTO4 MTERF4 MTFP1 MTX1 MVK MYBPC3 MYH7 MYO1F MYO9B MZT2B NANOS3 NAT14 NAV1 NAXD NCAPG2 NDUFS6 NDUFS7 NDUFS8 NECAP2 NECTIN1 NF1 NF2 NFAM1 NFAT5 NFATC1 NFIC NFIX NFKBIE NKD2 NOC2L NOL12 NOS2 NOS3 NOVA1 NPRL2 NR2C2AP NRTN NRXN2 NTRK1 NUDT14 NUDT22 NUP210 OBSL1 OR10AG1 OR4K14 OR52E6 OR8K5 OSBPL5 OSM OXNAD1 P2RX3 PADI1 PADI2 PADI3 PADI4 PADI6 PALM PANK4 PARVB PARVG PAX7 PAXIP1 PCBP3 PCID2 PDCD1 PDE2A PDE4A PDE9A PDGFRB PDXK PDXP PEAR1 PER2 PEX10 PFKL PHACTR1 PHKB PI4KA PICALM PICK1 PIK3CA PIK3R2 PINK1 PIP5K1C PLA2G4B PLCB3 PLCH2 PLEKHG5 PLIN4 PLIN5 PLXNA4 PLXNB2 PLXNB3 PLXND1 PNKP PNPLA2 PNPLA6 POLR2E POLR2F POLR2H POLR2L POLRMT POSTN PPIL2 PPP1R7 PRAME PRDM16 PRDX2 PRG3 PRKCZ PRMT8 PRODH PROZ PRR5 PSMG3 PTBP1 PTPN7 PTPRF PTPRN2 PTPRS PTPRU PUSL1 PWP2 RAB20 RANBP3 RANGAP1 RAP1GAP RASA1 RASA3 RASSF1 RASSF5 RASSF7 RAVER1 RAX2 RBM19 RCC2 RENBP RER1 RFXANK RIPK4 RNF126 RNF215 RNPC3 RPN1 RPS15 RRP1 RSPH14 RTN4RL2 RUFY4 RUNX3 S1PR4 SAMD11 SBNO2 SCAMP4 SCARF2 SCMH1 SCUBE1 SDF4 SDHB SEC14L2 SEC14L3 SELENON SELENOO SERPIND1 SERPING1 SF3A1 SF3A2 SFN SH3BP4 SH3BP5 SHANK2 SHC1 SHC2 SHD SHH SHMT2 SHOX SIVA1 SKAP1 SKI SLC11A1 SLC12A2 SLC19A1 SLC22A23 SLC25A22 SLC35B2 SLC37A1 SLC38A3 SLC39A13 SLC43A3 SLC4A2 SLC4A3 SLC66A1 SLC6A12 SLC6A18 SLC6A7 SLC7A1 SLC7A4 SLC9C1 SLC9D1 SLIT3 SMARCB1 SMARCD3 SMTNL1 SNAP29 SNAPC2 SOX10 SPATA13 SPATA21 SPECC1L SPEG SPI1 SPPL2B SPSB1 SPSB4 SREBF2 SRPK3 SSBP3 SSBP4 SSRP1 STAC3 STK24 STK25 STX10 SUN2 SUPT3H SUSD2 SUZ12 SYTL1 TAB1 TAFA5 TAP2 TAS1R2 TBC1D10A TBC1D17 TBC1D22A TBL1X TCF12 TCF3 TEAD4 TECPR2 TENT4A TENT5B TERT TFDP1 TH THAP4 THAP7 THBS3 TIMM10 TIMM17A TJP3 TLE2 TMEM115 TMEM184A TMEM184B TMEM187 TMEM198 TMEM222 TMEM278 TMEM9 TNFRSF25 TNFRSF4 TNNT3 TNS1 TNS3 TOM1 TP73 TPPP TPRG1L TRA TRAPPC10 TRIO TRIP13 TRMT1 TRMT2A TRMU TRPM2 TRPT1 TRPV4 TSC22D2 TSPAN11 TSPAN18 TSPO TSSK1B TSSK6 TTLL1 TTLL12 TTYH2 TUBA3C TUBA3E TUBGCP3 TUBGCP6 TWIST2 UBE2J2 UBE2L3 UBL4B UBR4 UBXN6 UFD1 UHRF1 UPB1 UPF1 UQCR11 URAD URB1 USP15 VDR VMAC VWA1 WDR18 WDR25 WNT11 WNT6 WNT7B WSCD2 XAB2 YDJC YJU2 YPEL1 ZBED1 ZBTB40 ZBTB7A ZC3H7B ZFP36L1 ZGLP1 ZMAT5 ZMYND10 ZNF628 ZNF70 ZSWIM4 ZXDC

Column: pone.0101127.s007.xlsx-6029_7119_cnvlist_genes-Unnamed_10
Caption: CNVRs were found to overlap with genes from the HANvsHOL, JJHvsHOL, and CHSvsHOL respectively (**Tables S4**)  Annotated genic-CNVR detected from HANvsHOL. (XLSX)  Click here for additional data file
Genes (238): ABCB8 ACTN1 ADAMTSL2 ADGRL2 ADSS1 AFAP1 AGAP3 AKR7A3 ALG12 ALPI ANKS1B ARHGEF10L ARHGEF7 ART1 ART5 ARVCF ASAP1 ASB3 ASIC3 ATP11A ATP13A2 BCR BOK BRD3 BRF1 C1QA C1QB C1QC CA10 CAPZB CCDC183 CD163L1 CD4 CDK5 CELF4 CELSR1 CHMP7 CHRND CHRNG CLIC3 CLPTM1L CNOT12 CNTFR COL16A1 COL4A1 COMT CPSF6 CREB3L1 CROCC CSTF3 CTNND2 CUL4A DACT2 DEFB4A DGCR8 DNAJB6 DOK7 ECE1 EDF1 EEFSEC EFNA4 EIPR1 EPHA2 EPHA8 EPHB2 FANCC FOXO3 GAK GBP6 GMPPA GNAI2 GPC1 GPHN GPR37L1 GRAMD4 GRIK2 GRK1 GRTP1 HDAC4 HIRA HOXA3 HOXA5 HOXC11 HTT ICAM2 ID3 IFFO2 IGF2R IGLL1 IGSF21 ING1 INPP5A INSIG1 IPO11 IQSEC1 ITLN2 JAKMIP3 KIR3DS1 KLHL22 KLRC1 KYAT1 LCORL LETM1 LGALS1 LMOD1 LPCAT1 LRGUK LRP1B LRPAP1 MAEA MARK1 MED15 MET MICAL3 MNX1 MVK MYMK N4BP2 NECAP2 NECTIN1 NF1 NFATC1 NKD2 NOS2 NOS3 NOVA1 NR4A1 NRXN2 NSD2 NSG1 NXPH4 OR10AG1 OR4K14 OR5D14 OR5M11 OR5M3 OR6C1 OR8J1 OR8K5 P2RX3 PADI2 PADI3 PADI4 PADI6 PARVB PARVG PAX7 PCID2 PDIA5 PDXK PEBP4 PI4KA PICALM PLCH2 POSTN PPFIBP2 PPIL2 PPP2R2C PPP3CB PRAME PRG3 PRMT8 PRODH PROZ PRR5 PTPRN2 PTTG1IP PUF60 PWWP2B RAET1G RAP1GAP RASA3 RBM19 RBM20 RCC2 RGS12 RIMS2 RIPK4 RNPC3 RPL7A RSPH14 SARDH SCMH1 SCUBE1 SDHB SEC14L3 SENP7 SFTPC SHANK2 SIRPB1 SIVA1 SKAP1 SLBP SLC2A11 SLC66A1 SLC6A12 SLC6A18 SLC6A6 SLC9B2 SMOC2 SND1 SNRPD3 SPEG SSRP1 STK32C STRN3 SURF1 SURF2 SUSD2 SYNJ2 TAFA5 TBC1D22A TCF12 TFDP1 TIMM17A TMEM175 TMEM222 TMUB1 TNFRSF10A TNS1 TRA TRIP13 TRMU TRPM2 TSC22D2 TSPAN11 TSPO TTLL12 TTLL2 TUBGCP3 UFD1 UPB1 YKT6 ZC3H7B ZCCHC7 ZFYVE28 ZMIZ1 ZNF644
